Paper: PMC4454318
Source: Rummagene, which extracts columns of genes from supplementary tables. Genes are given as human symbols even where the study used another organism, and not in the table's order.

Column: cddis2014344a.nxml--Gene_symbol
Caption: cell cycle or oxidative stress, among 300 genes of which expression was downregulated >2-fold (**Table 1**)  Gene expression profile of miR-302d-overexpressing hADSCsCYBRD1TGFBR2FOXQ1RPS6KA2ZNF25SDC1TMOD2LOXL3CDC2L6GPSM2VLDLRTNFRSF10BPON2SCD5OXR1CYB5R4SYDE1MAFBCDKN1ASLFN11COX7A1HMOX1PLOD2
Genes (23): CDK19, CDKN1A, COX7A1, CYB5R4, CYBRD1, FOXQ1, GPSM2, HMOX1, LOXL3, MAFB, OXR1, PLOD2, PON2, RPS6KA2, SCD5, SDC1, SLFN11, SYDE1, TGFBR2, TMOD2, TNFRSF10B, VLDLR, ZNF25
